Paper: PMC11200794
Gene lists read by software from the paper's tables and supplementary files (Rummagene). Names were converted to human gene symbols, whatever the organism studied; row order is not kept.

Column: biomedicines-12-01194.nxml-Table_1-Target_Antigen
Genes (5): CD33, IL3RA, CD19, CLEC12A, CD38
